Paper: PMC7141005 (part 1 of 3)
Source: Rummagene, which extracts columns of genes from supplementary tables. Genes are given as human symbols even where the study used another organism, and not in the table's order.

Column: ADVS-7-1902880-s002.xls-All_marker_genes-Unnamed_1
Caption: Supplemental Table 1  Click here for additional data file
Genes (23): DNAJB14, CORO7, GZMK, BLVRB, AFTPH, ARPC4, CASP5, SEPTIN9, IL18RAP, FOXP3, IL7R, ADGRG1, KNG1, IL1R1, CD27, MAN1C1, APBA3, SELL, CA8, CCR4, KLRG1, CD8A, IFNG

Column: ADVS-7-1902880-s002.xls-All_marker_genes-Unnamed_2
Caption: Supplemental Table 1  Click here for additional data file
Genes (21): CD160, NT5E, AFAP1L2, IL4, RORC, IL2, DOLK, CD8B, CD2, CRTAM, ATP6V0E1, ATM, IL18RAP, STAT5A, C1QA, CD5, CYP4A11, APOC3, PSORS1C2, BMX, AHSP

Column: ADVS-7-1902880-s002.xls-All_marker_genes-Unnamed_3
Caption: Supplemental Table 1  Click here for additional data file
Genes (22): C1QB, IL2RB, CD3G, GMEB2, CCR8, GATA3, GMIP, ADCY8, CCND2, ITK, BPI, CD4, CCR5, BTNL8, CERK, DUSP4, IFT38, BLNK, ANXA3, CD2, MNAT1, CTLA4

Column: ADVS-7-1902880-s002.xls-All_marker_genes-Unnamed_4
Caption: Supplemental Table 1  Click here for additional data file
Genes (23): CD8B, FLT4, CSF1R, IL21, TRMT2B, CD5, SLAMF1, KIR2DL3, HS3ST3B1, GSTA4, CNOT1, GZMM, CRTAM, PRR5L, SCN3A, CD38, SNRPN, CLCA4, CASP5, C1QA, GZMH, CD4, CCR7

Column: ADVS-7-1902880-s002.xls-All_marker_genes-Unnamed_5
Caption: Supplemental Table 1  Click here for additional data file
Genes (24): CTLA4, KIR3DL2, C1QB, TNFRSF10C, HLA-DPB1, ADSL, SLC25A44, AAK1, CXCR3, CDK10, TBC1D31, STAT1, KERA, ITK, GIMAP6, CD8A, IL17RA, SGCA, ICOS, CLC, HS3ST3B1, FKTN, ACD, CPA2

Column: ADVS-7-1902880-s002.xls-All_marker_genes-Unnamed_6
Caption: Supplemental Table 1  Click here for additional data file
Genes (24): CHST12, ZNF208, HLA-DQA1, TNFRSF9, IL1R2, IL10RA, FGL2, SLAMF1, ITK, DKK3, KLRB1, CXCR6, ITGAM, CXCR1, CAMP, EIF2B2, NCR1, TTN, CD4, KLRG1, DPP6, CDKN2AIP, GLG1, CD8B

Column: ADVS-7-1902880-s002.xls-All_marker_genes-Unnamed_7
Caption: Supplemental Table 1  Click here for additional data file
Genes (23): HSPB6, APBB2, HMOX2, TREM1, LTA, TCOF1, RRAS2, CTLA4, GPR171, CXCR2, GPR183, TFAP4, GZMB, STAT3, GZMA, NCR3, IPCEF1, KLRK1, CHIT1, LSM6, CHST12, LY9, IL10RA

Column: ADVS-7-1902880-s002.xls-All_marker_genes-Unnamed_8
Caption: Supplemental Table 1  Click here for additional data file
Genes (23): CLEC5A, GZMB, NAA16, CD8A, IL2RA, KNG1, MEFV, PSMD4, CCL4, TGFBR2, IL7R, RORA, CTLA4, NR1D1, PLCG1, IL21R, CD4, MAP4K1, FASLG, COG4, FCGR3B, GZMA, KLHL3

Column: ADVS-7-1902880-s002.xls-All_marker_genes-Unnamed_9
Caption: Supplemental Table 1  Click here for additional data file
Genes (24): CDK2AP1, LAG3, FPR2, TP53TG5, MS4A1, GNLY, SPON2, FOXP3, CX3CR1, CTLA4, IL17A, CD8B, LY9, KLRK1, RING1, WHRN, ICOS, KCNA5, CLIP1, CCR4, ST8SIA1, SLAMF1, ITK, CD5

Column: ADVS-7-1902880-s002.xls-All_marker_genes-Unnamed_10
Caption: Supplemental Table 1  Click here for additional data file
Genes (22): SIT1, PHKG1, XCL1, TNFRSF4, ITIH4, DHX16, GGT1, CCR3, KCNC3, CYLD, NMUR1, GZMH, LIMD2, EOMES, NKG7, RGS9, NCOR2, CSF1R, SF1, TC2N, HSPA6, GPR15

Column: ADVS-7-1902880-s002.xls-All_marker_genes-Unnamed_11
Caption: Supplemental Table 1  Click here for additional data file
Genes (22): PADI4, SIRPG, PRF1, DLEC1, LTA, KCTD5, EWSR1, IL5, CD28, HTR1B, C1QB, STAT5B, LST1, CYBB, KLRB1, GIMAP4, FUT8, AMBN, MEFV, LY9, GALNT8, PTGDR2

Column: ADVS-7-1902880-s002.xls-All_marker_genes-Unnamed_12
Caption: Supplemental Table 1  Click here for additional data file
Genes (23): TRIB2, ITM2A, SGCA, ZAP70, IL13, NFATC3, LAX1, CALY, SMCP, PADI4, FGR, TSPAN32, LILRB4, PYGM, PVRIG, BANP, CD8B, SYNGR3, PURA, GIMAP6, NAA16, ME1, L1TD1

Column: ADVS-7-1902880-s002.xls-All_marker_genes-Unnamed_13
Caption: Supplemental Table 1  Click here for additional data file
Genes (22): GPR171, PLXDC1, GZMA, S100B, TINF2, S100A12, MAD2L1, CA1, FASLG, NKTR, DVL1, OBSCN, LAG3, LMAN2L, STRN4, CA2, UBASH3A, GGA1, CD37, ARHGEF1, SIT1, TACO1

Column: ADVS-7-1902880-s002.xls-All_marker_genes-Unnamed_14
Caption: Supplemental Table 1  Click here for additional data file
Genes (22): EEF1D, PACS1, CD28, TLR8, CLEC10A, MYO1E, SIK1, GRB2, CXCR6, GEMIN7, TRAF3, CD40LG, ZMAT5, NFKB1, RPP38, PRF1, LAIR2, KLRB1, GZMK, TREML2, PSG11, RRM2

Column: ADVS-7-1902880-s002.xls-All_marker_genes-Unnamed_15
Caption: Supplemental Table 1  Click here for additional data file
Genes (19): CYBB, NDFIP2, PPP1R2, BEST1, STAM, FOSB, SLC17A4, PLCL1, LRIG2, TBX21, HMOX2, LAX1, BAG2, CRTAM, IL10RA, TRPM6, SLC4A10, PLD2, IFNAR1

Column: ADVS-7-1902880-s002.xls-All_marker_genes-Unnamed_16
Caption: Supplemental Table 1  Click here for additional data file
Genes (21): SIGLEC5, CD44, PRDM1, PPM1B, PARK7, IL12RB1, RRH, GNLY, CEP55, IGSF6, BLK, ARPC1A, IKZF3, SH2D1A, UBE4A, RPL14, IL7R, CTSW, TNFRSF4, CSF2RB, PTCRA

Column: ADVS-7-1902880-s002.xls-All_marker_genes-Unnamed_17
Caption: Supplemental Table 1  Click here for additional data file
Genes (22): CREB5, ITK, SNPH, KLRF1, CXCR6, MPO, IL17RA, PTGIR, WNT16, FBXW4, SMR3B, LCP2, GPR171, RARA, NUP37, IL21, STAT4, VPS54, PDCD1, CDKN2AIP, CX3CR1, ATG2B

Column: ADVS-7-1902880-s002.xls-All_marker_genes-Unnamed_18
Caption: Supplemental Table 1  Click here for additional data file
Genes (22): TPP2, CA14, KLRD1, SIRPG, ALPL, SIGLEC1, LILRA2, LY9, CD28, IL23R, GFOD1, CHD1L, GZMB, NPHP4, BCL6, ZNF611, ZCCHC8, APBB1, PSTPIP1, CCR4, CD37, CYP4F3

Column: ADVS-7-1902880-s002.xls-All_marker_genes-Unnamed_19
Caption: Supplemental Table 1  Click here for additional data file
Genes (21): LMTK1, CHD4, CD19, PTPN4, IPCEF1, COLQ, CYP4A11, FXYD7, ZFYVE9, GZMH, CLEC10A, KLRG1, SNX9, CTSW, SLAMF8, NCK2, MARCO, SLAMF1, TRAF1, GPR15, IL7R

Column: ADVS-7-1902880-s002.xls-All_marker_genes-Unnamed_20
Caption: Supplemental Table 1  Click here for additional data file
Genes (21): KNG1, SMAD2, MAPKAPK5, CSTF1, PVRIG, CD247, FOLR2, IL2RA, PLCG1, CEACAM3, DPP4, HRH4, MMP8, RALY, CCDC87, CD244, SLC15A3, GZMB, CD8A, GSG1, ZBTB40

Column: ADVS-7-1902880-s002.xls-All_marker_genes-Unnamed_21
Caption: Supplemental Table 1  Click here for additional data file
Genes (19): LAG3, IL17B, LIN28A, MORC2, CXCL13, RAD50, SMAD2, KLRB1, MAN1C1, ARHGAP15, TAB2, CD40LG, SYT17, LTBR, TTN, ZBTB16, CA1, MS4A6A, CSF2RB

Column: ADVS-7-1902880-s002.xls-All_marker_genes-Unnamed_22
Caption: Supplemental Table 1  Click here for additional data file
Genes (21): CD69, TDP1, TRADD, ANKRD55, CD7, MOGAT2, CXCR6, POLD2, MRFAP1L1, OTUD4, RORC, KLRD1, CSF3R, PRR5L, ATXN7, TMEM39B, VAV2, KLHL26, SMAD4, MAP3K2, COL19A1

Column: ADVS-7-1902880-s002.xls-All_marker_genes-Unnamed_23
Caption: Supplemental Table 1  Click here for additional data file
Genes (21): PSME1, PLCG1, SYT17, TNKS2, HLA-DRA, NKG7, PGGHG, GNG3, CD3E, CCR7, PMFBP1, FBXO38, CA8, CA5B, UBAP2, IL18RAP, DUSP2, PPM1G, CX3CR1, NUP214, KLRC2

Column: ADVS-7-1902880-s002.xls-All_marker_genes-Unnamed_24
Caption: Supplemental Table 1  Click here for additional data file
Genes (19): RENBP, CD96, PSMC5, BCL11B, SNRPC, CD40LG, PLIN1, KLRF1, IFNG, CALY, CD6, MAK, CCR7, OSBPL11, CSF3, THADA, GJB4, KLRD1, TPR

Column: ADVS-7-1902880-s002.xls-All_marker_genes-Unnamed_25
Caption: Supplemental Table 1  Click here for additional data file
Genes (18): SGCA, FOXP3, CD14, ARID5B, FGFBP2, RNF34, RTN3, PAK2, CD247, RORA, THOP1, KRT1, CRTAM, JAML, LRRN3, RNF167, NELL2, NAB1

Column: ADVS-7-1902880-s002.xls-All_marker_genes-Unnamed_26
Caption: Supplemental Table 1  Click here for additional data file
Genes (19): UBQLN2, CD27, RUNX3, UBASH3A, MSL3, TOP1, GNLY, CDC123, FCGR1A, CYP4F3, CD79A, TMIGD2, BIRC5, ZNF442, SERP1, CALY, SBF1, GP5, CCL3

Column: ADVS-7-1902880-s002.xls-All_marker_genes-Unnamed_27
Caption: Supplemental Table 1  Click here for additional data file
Genes (19): IL26, CD79B, UBXN2B, NPAT, GATA3, TBK1, COX4I1, VCAM1, NCK1, KLRF1, GPR85, FIBP, SIGIRR, AAK1, IPCEF1, TFRC, CD3D, SF3B2, NCR3

Column: ADVS-7-1902880-s002.xls-All_marker_genes-Unnamed_28
Caption: Supplemental Table 1  Click here for additional data file
Genes (18): CCR5, SPTAN1, POU6F1, CD247, ITIH4, ARHGAP17, CD7, AKR1C3, LTK, HAVCR2, LAIR2, PHF1, SOCS3, SLAMF1, LRRN3, APOL3, MDC1, CD3D

Column: ADVS-7-1902880-s002.xls-All_marker_genes-Unnamed_29
Caption: Supplemental Table 1  Click here for additional data file
Genes (19): LYST, TRIM28, BEST1, PSD, TBCD, RPLP2, BTK, DCAF7, CD163, ADCY1, BLTP1, CCR6, PRR5L, DUSP2, GPR171, ASGR2, PTGDS, DSC1, CHI3L2

Column: ADVS-7-1902880-s002.xls-All_marker_genes-Unnamed_30
Caption: Supplemental Table 1  Click here for additional data file
Genes (19): CD86, IKZF4, RPS6, PRSS23, GZMK, CTLA4, CD5, SARDH, SH3BP2, USP47, AHI1, CD53, SESN1, NGDN, CA4, GNLY, WHAMM, RIC3, ST8SIA1

Column: ADVS-7-1902880-s002.xls-All_marker_genes-Unnamed_31
Caption: Supplemental Table 1  Click here for additional data file
Genes (18): ZFYVE9, VANGL1, CD80, CDC50B, CD160, TLE1, CAMKK2, RHOT1, ZBTB16, TNFRSF10C, NDUFA1, RUVBL2, SSTR3, GZMM, CD72, CXCL13, GZMB, KDM3A

Column: ADVS-7-1902880-s002.xls-All_marker_genes-Unnamed_32
Caption: Supplemental Table 1  Click here for additional data file
Genes (17): LEF1, NCAPD3, CIITA, ZNF549, HLA-DMA, ANK1, ZBTB16, CCL2, CXCR5, CEACAM8, CCL13, TRAF3IP3, TRAT1, KIR3DS1, LAIR2, IFNGR1, HK3

Column: ADVS-7-1902880-s002.xls-All_marker_genes-Unnamed_33
Caption: Supplemental Table 1  Click here for additional data file
Genes (16): APOC1, R3HDM1, UBP1, NKRF, CLEC4E, CCL17, IRAK3, CKLF, CRX, CD244, INPP4B, TRAT1, DGKA, CDC25C, CWF19L1, ADAM12

Column: ADVS-7-1902880-s002.xls-All_marker_genes-Unnamed_34
Caption: Supplemental Table 1  Click here for additional data file
Genes (18): CD33, CYP4F3, CD300C, BAD, TPP2, CHRNE, MORC2, HBZ, CXCR5, PIK3IP1, RNF113A, ABCD2, DUSP1, CCL18, CDC7, ITGAE, TMEM39B, FCMR

Column: ADVS-7-1902880-s002.xls-All_marker_genes-Unnamed_35
Caption: Supplemental Table 1  Click here for additional data file
Genes (18): UBAP2, CTBS, ERN1, CCL22, CD2, ANKRD12, FASLG, FZD3, MYO7A, APOBEC3B, CENPF, F13A1, COL5A3, MS4A6A, DHX34, DCLRE1C, CCR7, ACTR8

Column: ADVS-7-1902880-s002.xls-All_marker_genes-Unnamed_36
Caption: Supplemental Table 1  Click here for additional data file
Genes (18): CD3G, PTGDR, CD248, FCER2, GPR19, CBLL1, CD1B, PRF1, ELL, RUNX2, VCAN, FPR3, MT1E, DHFR, CUEDC2, AGGF1, PRMT2, CDC42

Column: ADVS-7-1902880-s002.xls-All_marker_genes-Unnamed_37
Caption: Supplemental Table 1  Click here for additional data file
Genes (17): CD5, FCAR, RAB27A, COX10, ICA1, BMI1, RGS9, LUZP4, EVI5, MAN1C1, AK2, IL16, FASLG, CD1E, HAMP, HTR3A, IL18R1

Column: ADVS-7-1902880-s002.xls-All_marker_genes-Unnamed_38
Caption: Supplemental Table 1  Click here for additional data file
Genes (18): TSPAN15, PHF20L1, RABGGTA, CD28, CD86, SELL, CCR8, HELLS, IL1B, PSMD3, LMTK1, AMZ2, ICOS, CD63, TBX21, IGLL1, MMP19, FFAR2

Column: ADVS-7-1902880-s002.xls-All_marker_genes-Unnamed_39
Caption: Supplemental Table 1  Click here for additional data file
Genes (18): CGRRF1, GCC1, ARMC1, NUP188, KHDRBS2, CLIC2, NFKB1, LAG3, PRMT2, PKMYT1, CTLA4, LILRB4, LIMA1, TKTL1, ENTPD1, ABCB7, HAUS3, CEBPD

Column: ADVS-7-1902880-s002.xls-All_marker_genes-Unnamed_40
Caption: Supplemental Table 1  Click here for additional data file
Genes (16): HBB, MB, ABCD2, CREBZF, ACAP2, P2RY14, GOLGA4, RFX2, NPAT, PTTG1, GOLGA1, FPR3, MSR1, ARPC2, TNFRSF9, LAT

Column: ADVS-7-1902880-s002.xls-All_marker_genes-Unnamed_41
Caption: Supplemental Table 1  Click here for additional data file
Genes (17): AAK1, LCK, MICAL2, HMOX2, PRKG2, HRH4, MMP12, IL12RB2, PHLDA1, ADIPOR1, SIGLEC1, LY9, ARPC5L, PCNT, KIF20A, AMBN, ELP3

Column: ADVS-7-1902880-s002.xls-All_marker_genes-Unnamed_42
Caption: Supplemental Table 1  Click here for additional data file
Genes (18): USP39, TIGIT, ACAP1, NRIP1, AGK, LILRA1, NEIL3, MBD4, TREM2, PFN2, LEF1, MGAT2, VSIG4, ARPP19, EEF1D, AGFG1, RIC8A, RNPS1

Column: ADVS-7-1902880-s002.xls-All_marker_genes-Unnamed_43
Caption: Supplemental Table 1  Click here for additional data file
Genes (18): AHNAK, PURA, ALG13, SNAP47, SH2D1A, SACM1L, TTLL5, ACBD4, PLA2G7, ASCC1, LILRA2, MYBL2, MAP9, MYL1, SPOCK2, NFE2L2, SDS, PHEX

Column: ADVS-7-1902880-s002.xls-All_marker_genes-Unnamed_44
Caption: Supplemental Table 1  Click here for additional data file
Genes (18): IKZF2, FCER1G, ASXL2, PTGIS, P2RY14, TMEM255A, AMZ2, COXFA4, WARS1, PLCL1, MTRF1, NUP205, AIF1, TBCC, LILRB2, APBB1, CA5B, PASK

Column: ADVS-7-1902880-s002.xls-All_marker_genes-Unnamed_45
Caption: Supplemental Table 1  Click here for additional data file
Genes (16): RORA, HK3, PDCD1, ARFRP1, PPP2CA, CD27, ZNF394, MED13L, CEPT1, ANKRD11, SLC39A14, ZBTB32, ATG5, NDUFS5, POU2AF1, AKAP13

Column: ADVS-7-1902880-s002.xls-All_marker_genes-Unnamed_46
Caption: Supplemental Table 1  Click here for additional data file
Genes (17): CCR9, SP140, MSL3, SIGLEC7, PTPRCAP, OMG, AKAP8, CD160, ARPC5L, ATXN7, SON, HTRA2, ATP8B4, ACHE, RGS1, SNRPD1, MMP25

Column: ADVS-7-1902880-s002.xls-All_marker_genes-Unnamed_47
Caption: Supplemental Table 1  Click here for additional data file
Genes (18): SKI, TCL1A, MTMR3, AAK1, WDHD1, WRAP53, ALCAM, TNFRSF1B, B3GALT2, TYROBP, ANKS1A, BMS1, RGS1, CTLA4, ASTE1, SUPV3L1, DIDO1, AURKA

Column: ADVS-7-1902880-s002.xls-All_marker_genes-Unnamed_48
Caption: Supplemental Table 1  Click here for additional data file
Genes (15): ACAP1, GZMA, MS4A4A, TCL1B, NFYA, ALDH1A2, WDR18, CABIN1, HPGD, BAD, RBM34, BARD1, SON, TRAF1, ANXA1

Column: ADVS-7-1902880-s002.xls-All_marker_genes-Unnamed_49
Caption: Supplemental Table 1  Click here for additional data file
Genes (16): ADAT1, NMI, ACP5, BUB1, IFNG, TSPYL1, CBY1, AP1G1, SIRPG, BRD2, C3AR1, CASP8, BST2, ALOX15, TLR7, MBOAT1

Column: ADVS-7-1902880-s002.xls-All_marker_genes-Unnamed_50
Caption: Supplemental Table 1  Click here for additional data file
Genes (16): CD226, C1orf174, CCL1, FBXO21, POP5, AKAP5, ALOX15B, SLC7A10, APAF1, H3C1, P2RY13, LAG3, TSHB, CD38, ADCYAP1R1, CTSH

Column: ADVS-7-1902880-s002.xls-All_marker_genes-Unnamed_51
Caption: Supplemental Table 1  Click here for additional data file
Genes (15): RAPGEF6, FNBP4, APBB3, CCL4, CCNA2, CD70, PGLYRP1, H4C6, PHACTR2, VPREB3, AK1, OPTN, CD247, APOC3, TCF7

Column: ADVS-7-1902880-s002.xls-All_marker_genes-Unnamed_52
Caption: Supplemental Table 1  Click here for additional data file
Genes (16): CD24, RNMT, SYTL2, TNFRSF4, ARF5, AKAP3, CD27, ARL8B, TOX, YLPM1, CD247, CCNF, CSF2, PTEN, NUDCD3, ABCD1

Column: ADVS-7-1902880-s002.xls-All_marker_genes-Unnamed_53
Caption: Supplemental Table 1  Click here for additional data file
Genes (17): CD28, ALK, BUD31, ARL8B, RMND5A, LEPROTL1, CDKN2AIP, LAYN, ABI1, CD40, CCR1, CCR2, BCL2L11, CIAPIN1, TRAT1, ZNF354A, DPP4

Column: ADVS-7-1902880-s002.xls-All_marker_genes-Unnamed_54
Caption: Supplemental Table 1  Click here for additional data file
Genes (14): ICOS, IL12RB2, ABTB2, CD3E, TRAF3IP3, RGS2, SDF2, ARNT, BCL2L13, CCR3, ANAPC5, ITIH4, COQ10B, GPR52

Column: ADVS-7-1902880-s002.xls-All_marker_genes-Unnamed_55
Caption: Supplemental Table 1  Click here for additional data file
Genes (16): FKBP1A, ZNHIT3, SLC12A1, ANKRD55, IL22, ACADVL, PGK1, ATG3, CD5, CA6, CTSW, TRAT1, ACRV1, CACNB1, CD101, HACL1

Column: ADVS-7-1902880-s002.xls-All_marker_genes-Unnamed_56
Caption: Supplemental Table 1  Click here for additional data file
Genes (15): LRRN3, SLC19A1, SIRPG, ACP2, IL4I1, CAMK1G, ARHGAP15, ATP6V0D1, CD2, ACTN2, RNF7, DNAJC2, NDUFS2, CD6, MTHFD1

Column: ADVS-7-1902880-s002.xls-All_marker_genes-Unnamed_57
Caption: Supplemental Table 1  Click here for additional data file
Genes (16): S100B, JOSD1, GALM, TNF, DR1, AZIN1, CCDC81, ADAM20, CD244, ATF7IP, SPAG9, CD7, APOD, TSHR, POLR3E, ACSM5

Column: ADVS-7-1902880-s002.xls-All_marker_genes-Unnamed_58
Caption: Supplemental Table 1  Click here for additional data file
Genes (17): CCL19, TREM1, FBXW4, AAK1, ATXN7, ACTR10, BCAS2, CSF1, USP36, CD300A, ATP9A, BCL10, ZNF200, CDK1, ADAM21, ZAP70, APOL3

Column: ADVS-7-1902880-s002.xls-All_marker_genes-Unnamed_59
Caption: Supplemental Table 1  Click here for additional data file
Genes (17): CCL23, ACTR2, BAG3, CDK10, TRIM25, ZBTB10, FIP1L1, CD40LG, DDX31, BTG3, MYOM1, ODF2L, ADAM30, ABCD2, RPP38, ICOS, BCL2L11

Column: ADVS-7-1902880-s002.xls-All_marker_genes-Unnamed_60
Caption: Supplemental Table 1  Click here for additional data file
Genes (14): BMPR1A, ABCF1, UBE2B, CD96, ENTR1, BEST1, CEPT1, ACTR3, SLTM, ADAMTS12, CGRRF1, CCL24, FKBP11, GGPS1

Column: ADVS-7-1902880-s002.xls-All_marker_genes-Unnamed_61
Caption: Supplemental Table 1  Click here for additional data file
Genes (16): BNIP2, CFAP410, JMJD6, GIPR, ADAMDEC1, CCL8, WDFY3, CDC123, ADAMTS8, TPI1, HIPK1, CHMP7, BTN2A1, DGKI, ABCF3, GPR65

Column: ADVS-7-1902880-s002.xls-All_marker_genes-Unnamed_62
Caption: Supplemental Table 1  Click here for additional data file
Genes (15): ADCK2, GNA13, WWP2, DOK5, ABT1, CREM, ADARB2, CDC25C, BPI, COG2, ATXN7L1, CLC, CCR2, RRP8, CFAP298

Column: ADVS-7-1902880-s002.xls-All_marker_genes-Unnamed_63
Caption: Supplemental Table 1  Click here for additional data file
Genes (15): ACADVL, GOLGA4, C19orf53, CAMSAP1, PRDM1, BTAF1, ADCY2, ADCY3, UTP20, CD3E, DUSP5, IFT38, CDC5L, TTC39C, CCR7

Column: ADVS-7-1902880-s002.xls-All_marker_genes-Unnamed_64
Caption: Supplemental Table 1  Click here for additional data file
Genes (16): BTK, CD1A, DPP8, PKM, ADO, EGFL6, COPS7B, SETD2, ACTR1B, GPATCH8, DNAH6, ADCY8, ACAP2, CDK1, GYG1, CASP8

Column: ADVS-7-1902880-s002.xls-All_marker_genes-Unnamed_65
Caption: Supplemental Table 1  Click here for additional data file
Genes (16): HBEGF, APAF1, DUSP4, CD1C, HNRNPU, IL21R, C3AR1, AFF2, ADRA2B, CENPA, COQ6, CCR4, GRIK4, ADAT1, CCDC25, PBXIP1

Column: ADVS-7-1902880-s002.xls-All_marker_genes-Unnamed_66
Caption: Supplemental Table 1  Click here for additional data file
Genes (15): POLR3E, CPAP, GTF3C1, CCR6, BTN2A1, CALCOCO2, MED31, AFM, AHCTF1, CRLF3, CD209, DNAJB1, AFG3L2, TRAT1, LRP8

Column: ADVS-7-1902880-s002.xls-All_marker_genes-Unnamed_67
Caption: Supplemental Table 1  Click here for additional data file
Genes (16): CAMKK2, CBL, AGGF1, AGXT, AHNAK, SS18L2, CCR7, PRNP, IGFLR1, PLXDC1, GZMH, CD2AP, MBNL1, SGCB, CTLA4, CENPN

Column: ADVS-7-1902880-s002.xls-All_marker_genes-Unnamed_68
Caption: Supplemental Table 1  Click here for additional data file
Genes (15): GGNBP2, CCR8, AHDC1, AIRE, CIRSR, CTSW, CD80, SFPQ, CDK5RAP1, UBE2F, GALC, CAPN2, GZMM, CEP55, AGPS

Column: ADVS-7-1902880-s002.xls-All_marker_genes-Unnamed_69
Caption: Supplemental Table 1  Click here for additional data file
Genes (15): CAPN3, AKR7A2, CD9, TPP2, MKNK1, CHEK1, AICDA, DDX3X, GDAP2, ALKBH4, CUBN, WDR82, ID3, HELZ, CD2

Column: ADVS-7-1902880-s002.xls-All_marker_genes-Unnamed_70
Caption: Supplemental Table 1  Click here for additional data file
Genes (15): CD2BP2, CAPNS1, HIPK1, GPR27, TMEM71, NDFIP1, CHMP4A, CELA2A, ALCAM, DDX24, OFD1, AMBRA1, AIPL1, CUL1, CD27

Column: ADVS-7-1902880-s002.xls-All_marker_genes-Unnamed_71
Caption: Supplemental Table 1  Click here for additional data file
Genes (15): CEP350, CIAO1, NFKBIA, DDX31, USP36, ANAPC2, H3C1, ALDH9A1, TMEM41B, CTSD, CARS2, CD28, HERC1, HERC3, AKAP6

Column: ADVS-7-1902880-s002.xls-All_marker_genes-Unnamed_72
Caption: Supplemental Table 1  Click here for additional data file
Genes (15): PCIF1, IP6K1, AKAP8L, ANGEL2, NAA16, HNRNPL, ALG9, STAT3, DDX50, CASP5, RBM19, CLIC1, STN1, CLEC10A, CD4

Column: ADVS-7-1902880-s002.xls-All_marker_genes-Unnamed_73
Caption: Supplemental Table 1  Click here for additional data file
Genes (15): ALK, CCR9, CD48, CLPP, BST2, EDEM2, KSR1, DIDO1, ARAF, CAST, ALOX15B, IFNG, CASP8, CSHL1, MS4A5

Column: ADVS-7-1902880-s002.xls-All_marker_genes-Unnamed_74
Caption: Supplemental Table 1  Click here for additional data file
Genes (15): CBX6, ARFRP1, ANGPT4, IL21R, LMTK2, ALPL, CUL1, PTGDR, CD6, BTNL8, RALGDS, TUT4, COLQ, DNAJB1, PDK3

Column: ADVS-7-1902880-s002.xls-All_marker_genes-Unnamed_75
Caption: Supplemental Table 1  Click here for additional data file
Genes (15): NDEL1, SLC1A7, DPEP2, CD7, TRAFD1, CUX2, ANAPC2, PHF3, COMMD8, CCR2, KLRD1, SLC35E1, ANKFY1, ARHGAP15, PNP

Column: ADVS-7-1902880-s002.xls-All_marker_genes-Unnamed_76
Caption: Supplemental Table 1  Click here for additional data file
Genes (14): CD8A, LSM14A, SYNGR2, ANXA11, COX8A, KLRG1, CD101, CXCL13, HIGD2A, ANKMY1, DSC1, ARHGEF1, NRBF2, NPRL2

Column: ADVS-7-1902880-s002.xls-All_marker_genes-Unnamed_77
Caption: Supplemental Table 1  Click here for additional data file
Genes (14): CILP, KPNB1, ANKRD34C, CD163, CD8B, ARHGEF5, VAPA, CSNK1G1, GIMAP4, ANXA2, TOR1AIP1, FAM193B, DNASE1L3, SLC25A44

Column: ADVS-7-1902880-s002.xls-All_marker_genes-Unnamed_78
Caption: Supplemental Table 1  Click here for additional data file
Genes (13): IFI35, CD96, DPYS, IL21R, FCF1, CSTF1, AP1B1, AP1M2, LAG3, APBB1, CD1E, TECPR2, ARPC5L

Column: ADVS-7-1902880-s002.xls-All_marker_genes-Unnamed_79
Caption: Supplemental Table 1  Click here for additional data file
Genes (12): FKTN, TGM3, CD244, AP3B1, WBP11, AP1M2, ETV3, CTLA4, LEMD3, CDC14A, ASB6, DHX15
